Paper: PMC6861289 (part 1 of 4)
Source: Rummagene, which extracts columns of genes from supplementary tables. Genes are given as human symbols even where the study used another organism, and not in the table's order.

Column: 41598_2019_53490_MOESM2_ESM.xlsx-Sheet1-Supplemental_Table_1_List_of_genes_that_are_differentially_expressed_after_90_min_treatment; 41598_2019_53490_MOESM16_ESM.xlsx-Sheet2-p_0_05; 41598_2019_53490_MOESM11_ESM.xlsx-90m_C_vIns_SB_InsSB-Supplemental_Table_10_List_of_common_genes_shared_at_90_min_and_6_h_treatment; 41598_2019_53490_MOESM9_ESM.xlsx-Sheet2-p_0_05
Caption: min or 6 h in the absence or presence of the TβRI kinase inhibitor SB43**1**  Dataset 1
Genes (419): A2M ABCA1 ABCA4 ABCA9 ABCC9 ABCG1 ABI3 ABLIM1 ACE ADAM19 ADGRA2 ADGRF5 ADGRG6 AFAP1L1 AFG2B ALDH1A1 ALDH1A3 AMPH ANOS1 ANTXR1 APOL3 APOL4 ARHGAP24 ARHGAP32 ARHGEF15 ARHGEF6 ARL4C ARMCX2 ARRB1 ART4 ASIC1 ASRGL1 ASXL3 ATAD2 AURKA BCL6B BCOR BMERB1 BORCS5 BST2 C14orf132 C1orf54 CACNG7 CASK CAVIN2 CCDC125 CCDC71L CCM2L CCNA1 CCND2 CD109 CD34 CD55 CDCA2 CDH13 CDH6 CDKN1C CDKN2A CDT1 CEACAM1 CELSR1 CENPU CEP55 CEP85 CERKL CHN1 CHN2 CHRNA1 CHST1 CHST2 CLDN5 CLEC1A CLSTN3 CMBL COL12A1 COL4A6 COLEC12 COLGALT1 CPS1 CRACD CREB3L1 CSF1 CTC1 CTSB CTSC CTSK CXCL1 CXCL8 CYBA CYYR1 DACH1 DBNDD2 DCHS1 DCLRE1A DELE1 DLGAP5 DMTN DNAJC1 DOCK11 DOP1B DSEL DTX4 DTYMK DUSP16 DUSP3 DUSP4 EDA2R EDIL3 EFNA2 EFNB1 EGR1 ELFN1 ELMO3 ELP5 EPN3 ERRFI1 ESPN ESX1 ETS1 ETS2 F2RL1 F2RL3 FABP5 FAM53B FAM89A FAT1 FBLN5 FBXO32 FGFR1 FHL1 FKBP11 FLT4 FLYWCH1 FMNL3 GABBR2 GAREM2 GAS2L3 GBP1 GBP4 GDPD3 GGH GIMAP4 GIMAP7 GIMAP8 GINS2 GLCE GLIS2 GOT1 GPR37 GPRC5B GREB1L GRPEL2 GSTM4 GSTO1 GTSE1 H1-1 H1-2 H1-3 H1-5 H2AC11 H2AC13 H2AC14 H2AC16 H2AC17 H2BC13 H2BC18 H2BC9 H3C10 H4C13 H4C6 HDAC2 HDAC5 HDAC9 HELB HID1 HLA-A HLA-C HLA-DPB1 HMMR HOMER3 HOXB8 HSPA12B HSPA2 HTR1B HTRA3 ICOSLG IER3 IER5L IFFO2 IFI27 IGFBP5 IGSF23 IL33R INS IQCK IRF7 ITGA4 ITGB1BP1 ITPKB JCAD JUNB JUP KHDRBS3 KITLG KLF2 KLF4 LDAF1 LFNG LGALS9 LONRF3 LRRC32 LRRC75B LY6K LYPD1 LYPD6 MALL MAMDC2 MAN1A1 MAOA MAP2 MCM2 MDK MED8 MGARP MGP MICAL1 MICAL3 MKI67 MMP15 MN1 MOCOS MPP7 MT1X MTURN MVB12B MYBL2 MYLK4 MYOZ2 N4BP3 NACAD NALF1 NAV2 NDC80 NDRG1 NDRG4 NDST1 NEDD4L NEFH NES NFKBIE NID2 NLGN4Y NOSIP NPTX1 NR2C1 NR2F6 NR5A2 NRCAM NT5E NUDCD2 NUSAP1 NXN OGFRL1 OPTN OSBPL10 PAK1 PALD1 PAN2 PBX1 PCDH1 PCDH12 PDE2A PDE7B PEX16 PGF PGM1 PHLDA1 PHLDB2 PI16 PIEZO2 PIM1 PITPNM1 PLA2G4C PLAU PLCB1 PLEKHF1 PLEKHM1 PLK1 PLVAP PLXNA4 PPT1 PRDM11 PREX1 PREX2 PRKAB1 PRKAR2A PRMT2IP PSRC1 PTER PTGER4 PTGS1 PTK7 PTPRM PYGL QPCT RAB3B RAD51AP1 RAI2 RARA RASGRP3 RASSF2 RCC1 RELB RGCC RGS7 RHOBTB3 RNF144A RNF24 ROBO4 RPS17 RPS6KA5 SAMHD1 SAMSN1 SANBR SAP30L SAPCD2 SEMA7A SERINC5 SERPINE2 SFRP1 SHCBP1 SHISA9 SHROOM2 SIM2 SIPA1 SLC10A7 SLC12A2 SLC16A7 SLC16A9 SLC27A3 SLC2A13 SLC37A1 SLC38A1 SLC39A6 SLC40A1 SLC4A11 SLC6A15 SMIM10 SMPDL3A SNAI2 SORT1 SOX18 SPAG5 SPATA20 SPECC1 SPOCD1 SPOCK1 SPTA1 SRGAP1 STK32B STMN3 STXBP2 SULF1 SULF2 SYNE1 SYNPO2 SYT9 TACC2 TACC3 TCAF2 TCIM TCP11L2 TFPI2 TGFA TGFBI TICRR TMEM179B TMEM200C TMEM37 TMEM63B TMT1A TNFAIP2 TNFSF10 TNFSF15 TNFSF18 TNIK TRAF5 TRIM16 TRIM47 TSHZ3 TSPAN12 TTC9 TUSC1 UACA UBE2S UBTD1 UHRF1 UNC5B USP54 UTRN VASH1 VAT1L VCAN VSIR VWA1 WARS1 WNK4 YPEL2 ZFHX4 ZKSCAN4 ZKSCAN5 ZNF205 ZNF311 ZNF367 ZNF443 ZNF710 ZNF764 ZNF836 ZSWIM4

Column: 41598_2019_53490_MOESM2_ESM.xlsx-Sheet1-Unnamed_4; 41598_2019_53490_MOESM16_ESM.xlsx-Sheet2-Unnamed_4; 41598_2019_53490_MOESM11_ESM.xlsx-90m_C_vIns_SB_InsSB-Unnamed_1; 41598_2019_53490_MOESM9_ESM.xlsx-Sheet2-Unnamed_4
Caption: min or 6 h in the absence or presence of the TβRI kinase inhibitor SB43**1**  Dataset 1
Genes (727): ABAT ABCA1 ABCA6 ABCA7 ABCA9 ABCC9 ABCG1 ABL1 ABL2 ABLIM1 ABTB2 ACE ACTA2 ACYP1 ADAM19 ADAMTS1 ADCY9 ADGRA2 AFAP1L1 AGFG2 ALDH1A1 ALDH1A3 AMACR AMIGO1 AMPH ANGPTL4 ANKRD1 ANKRD13B ANKRD50 ANTXR1 APBA2 APOBEC3A APOL3 ARHGAP1 ARHGAP12 ARHGAP24 ARHGAP32 ARHGAP33 ARHGEF3 ARID3A ARID5A ARL4A ARL4C ARL5A ARMCX2 ART4 ASXL3 ATAD2 ATG10 ATP13A3 ATP7B AUTS2 AVPI1 AXIN2 BCAS3 BCHE BCL2L11 BCL6 BCORL1 BEND3 BHLHE40 BIRC2 BLOC1S3 BMP2 BORCS6 BPGM BRCA1 BST2 BTBD3 BTG1 BTG2 BYSL C1orf115 C21orf58 C3orf52 CA5B CABLES1 CACNB3 CACNG6 CACNG7 CARHSP1 CASK CAVIN4 CCDC136 CCDC190 CCDC69 CCL2 CCN2 CCNA1 CCNB1 CCNB2 CCND2 CD109 CD274 CD34 CDC42EP4 CDCA7 CDH13 CDH6 CDKN1C CDKN2A CELSR1 CENPI CENPU CEP55 CERKL CFI CHRNA1 CHST2 CIC CITED2 CLCN4 CLCN7 CLEC1A CLMP CLN3 CLSTN3 CMBL COL12A1 COL4A6 COLEC12 CORO1B CPEB3 CPM CPS1 CPTP CRACD CSF1 CTC1 CTHRC1 CTNNBIP1 CTSB CTSC CTTNBP2 CWC22 CXADR CXCR4 CYBA CYP26B1 CYTH3 CYYR1 DAAM1 DACH1 DBF4 DBNDD2 DCHS1 DDIT4 DDX21 DELE1 DEPP1 DHRS3 DHRS9 DIPK2B DLC1 DLGAP5 DMTN DNAJA4 DOCK11 DOCK6 DOP1B DSEL DST DTNA DTX4 DUSP3 DUSP5 E2F7 E2F8 EBF1 EDIL3 EDN1 EEIG2 EFNB1 EHD3 EHMT2 ELFN1 ELP6 EMCN ENC1 ENTREP1 EPB41L2 EPHA4 EPN3 EPOR ESM1 ESPN ESX1 ETHE1 ETS2 ETV4 ETV6 EXTL3 EZH2 F2RL1 FABP5 FADS2 FAM107B FAM171A2 FAM53B FAM89A FANCB FANCE FAP FARP1 FARS2 FAT1 FAXDC2 FBLIM1 FBXL16 FBXO25 FBXO32 FDXR FHL1 FHOD1 FIGNL1 FIS1 FLT1 FLT4 FLVCR1 FLYWCH1 FOSL1 FOSL2 FOXA1 FOXC1 FOXC2 FOXO3 FOXS1 FSTL3 FZD5 FZD8 GAB1 GAB2 GAB3 GABBR2 GADD45A GADD45B GAREM2 GAS2L3 GBP1 GBP4 GCLM GCNT1 GDF15 GDF3 GDF6 GGH GIT1 GJA1 GJA5 GLB1L2 GLCCI1 GLCE GLMP GNAI1 GOLGA8A GPATCH4 GPR4 GPRC5B GREB1L GRINA GRN GTPBP4 H1-3 H1-5 H2AC13 H2AC14 H2AC17 H2AC4 H2BC11 H2BC12 H2BC14 H2BC18 H3C7 H3C8 H4C13 H4C2 H4C3 HDAC5 HDAC9 HDGFL3 HECA HECTD3 HECW2 HELZ2 HES1 HID1 HIVEP1 HIVEP2 HLA-A HLX HMGCS1 HMGN2 HMGN3 HMMR HMOX1 HOMER3 HOXB8 HRH1 HSPA12B HTR1D IDI1 IFI27 IFIT2 IFIT3 IGFBP5 IL33R ING1 INHBA INS INSIG1 INSYN2B IQCK IRF2BPL IRS2 ISG20 ITGA11 ITGA4 ITGB4 ITGB8 ITPKB ITPR3 JADE2 JAG2 JCAD JMY JUND JUP KANK1 KATNBL1 KCNMA1 KDR KHDRBS3 KITLG KLF10 KLF2 KLF6 KLF7 KLHDC8B LARGE1 LGALS9 LIMS1 LIPG LITAF LMBR1L LMNB1 LNX2 LONRF3 LRATD2 LRRC17 LRRC20 LRRC3 LRRC32 LRRC8D LSM5 LSS LTBP4 LUC7L3 LURAP1L LUZP1 LYAR LYL1 LYN LYPD1 LYPD6 MAD2L1BP MADD MAF MAFK MAGOHB MAK16 MALL MAMDC2 MAOA MAP1S MARVELD1 MBNL2 MCM4 MCM8 MDFI MDK MEF2A MEF2D MEGF9 MEIS2 MEPCE MERTK METTL14 MGARP MGP MICAL1 MIEF2 MKI67 MLF1 MMP15 MNAT1 MORN4 MPHOSPH10 MPP7 MRAP2 MRAS MRPL17 MTFR2 MTHFR MTSS2 MYC MYO1D MYOZ2 MYPN N4BP3 NAGS NATD1 NAV2 NDC80 NDRG1 NDRG4 NDST1 NEDD4L NEDD9 NEFH NEK10 NEK7 NFIX NFKB1 NFKB2 NHLRC3 NHSL3 NID2 NIFK NLGN4Y NLRC5 NMB NOCT NOL4L NOP58 NOSIP NPC1 NPTX1 NR3C1 NRARP NRCAM NSMF NUSAP1 OAS1 OGFRL1 ORAI1 ORAI3 OSGIN2 OXNAD1 PAK1IP1 PAK6 PALD1 PALLD PARD6A PCBP4 PCDH12 PCDH9 PCDHB5 PDE2A PDGFA PDK3 PDK4 PDLIM1 PELI1 PEPD PER2 PERP PEX16 PFKFB3 PGF PGM1 PHLDA1 PHLPP1 PI16 PIAS4 PIK3IP1 PIP4P1 PITPNM1 PKDCC PLA2G15 PLA2G4A PLA2G4C PLAU PLBD2 PLCB1 PLCD3 PLD2 PLEKHF1 PLEKHG1 PLEKHH3 PLEKHM1 PLIN2 PLK2 PLK3 PLOD2 PMAIP1 PMEPA1 PNO1 PNPT1 PPFIBP2 PPP1R15A PPP1R16B PPP1R3B PPP4R2 PRAG1 PRDM1 PREX1 PREX2 PRICKLE2 PRKAB1 PRPF38A PRR15 PSPH PTGR2 PTGS1 PTGS2 PTK7 PTPN12 PTPRE PTTG1 PUM3 PYGL RAB11FIP1 RAB36 RAB3B RAB3IL1 RAG1 RAI2 RARA RARG RBM28 RBMS1 RCC1 RELB RESF1 RETSAT RFK RFX2 RGS3 RHBDF2 RHOB RHOBTB3 RND1 RNF144A RNF169 RNF19A ROBO4 RP1L1 RPUSD4 RUNX1 SAMD15 SAMD4A SAMHD1 SAMSN1 SAP30L SC5D SCRN1 SCUBE1 SERINC2 SERINC5 SERPINE2 SERTAD2 SFRP1 SGK1 SGO2 SH3BP5 SHISA2 SHISA9 SHROOM1 SIK1 SIM2 SKIDA1 SKIL SLC10A7 SLC12A2 SLC12A7 SLC16A9 SLC17A5 SLC25A30 SLC25A32 SLC25A37 SLC2A6 SLC37A1 SLC38A1 SLC46A1 SLC4A11 SLC6A15 SLC7A2 SLFN5 SLIT2 SMAD1 SMAD6 SMAD7 SMC2 SMIM15 SMOC1 SMURF2 SNAI1 SNAI2 SNRPD1 SNX30 SOX4 SP4 SPAG5 SPATA13 SPATA20 SPDL1 SPECC1 SPHK1 SPOCD1 SPOCK1 SPRY4 SPSB1 SPTA1 SPTBN5 SQSTM1 SREK1 SRF SRGAP1 SRSF3 SSH2 ST3GAL5 STC1 STC2 STK17A STK32B STK38L STMN3 STXBP2 SULF1 SULF2 SULT1B1 SYNE1 SYNE3 SYT9 TACC1 TACC3 TANK TAP1 TCIM TCP11L2 TEAD3 TEP1 TEX15 TFEB TFPI2 TGFA TGFBI TGFBR3 THBD TIE1 TIGD2 TIPARP TIPE3 TMCC2 TMCC3 TMEM140 TMEM200C TMEM63B TNFAIP2 TNFRSF10C TNFSF10 TNFSF15 TNIK TOB1 TPGS1 TRIM16 TRIM2 TRIM24 TRIM56 TRIM7 TRMT10C TSEN2 TSHZ1 TSLIG1 TTC9 TXNIP UACA UAP1 UAP1L1 UCK2 UHRF1 ULK1 ULK2 USP11 USP31 USP48 UTRN VASH1 VAT1 VAT1L VCAN VPS18 WARS1 WDR24 WDR43 WDR81 WEE1 WNK4 WNT9A XRCC2 YAE1 YIPF5 YPEL2 YPEL3 ZBTB21 ZBTB22 ZDHHC13 ZFHX4 ZFP30 ZKSCAN4 ZNF175 ZNF205 ZNF425 ZNF490 ZNF524 ZNF530 ZNF554 ZNF589 ZNF670 ZNF697 ZNF764 ZNF768 ZNF77 ZNF792 ZNF836 ZNF92 ZSWIM6

Column: 41598_2019_53490_MOESM2_ESM.xlsx-Sheet1-Unnamed_8; 41598_2019_53490_MOESM16_ESM.xlsx-Sheet2-Unnamed_8; 41598_2019_53490_MOESM11_ESM.xlsx-90m_C_vIns_SB_InsSB-Unnamed_2; 41598_2019_53490_MOESM9_ESM.xlsx-Sheet2-Unnamed_8
Caption: min or 6 h in the absence or presence of the TβRI kinase inhibitor SB43**1**  Dataset 1
Genes (719): ABCA6 ABCA9 ABCC10 ABCC9 ABCG1 ABL1 ABL2 ABLIM1 ACE ACTA2 ADAM19 ADAMTS1 ADAMTS15 ADAMTS9 ADGRA2 ADGRG6 AFAP1L1 AGPAT4 AGTRAP ALDH1A1 ALDH1A3 AMACR ANGPTL4 ANKFN1 ANKRD1 ANKRD50 ANOS1 ANTXR1 APBA1 APBA2 APOL2 APOL3 APOL4 ARHGAP24 ARHGAP32 ARHGEF15 ARHGEF3 ARHGEF37 ARHGEF6 ARL4A ARL4C ARL5A ARMCX2 ART4 ASXL3 ATAD5 ATOH8 ATP13A3 ATP1B1 AVPI1 BCL6 BCORL1 BHLHE40 BIRC2 BMERB1 BMP2 BPGM BPHL BUB1 BUD13 C12orf76 C1orf54 CA5B CABLES1 CACNG7 CARHSP1 CASK CAVIN4 CBX2 CCDC32 CCDC88C CCL2 CCN1 CCN2 CCNA1 CCNB1 CCND2 CCRL2 CD109 CD34 CDC42EP4 CDC45 CDCA8 CDH13 CDH6 CDKN1C CDKN3 CEACAM1 CEBPD CENPE CENPF CENPI CENPK CENPU CEP55 CHAC1 CHCHD3 CHST1 CHST11 CHST2 CIAO3 CIC CITED2 CKS2 CLCN4 CLCN7 CLEC1A CLIC2 CLSTN3 CMBL CMKLR1 CNNM3 CNST COL12A1 COL1A2 COLEC12 CORO1B CPEB4 CPNE8 CRACD CREB3L1 CRTAC1 CSF1 CSRNP1 CTC1 CTHRC1 CTSB CTSC CUTA CXADR CYBA CYYR1 DAAM1 DACH1 DBNDD2 DCHS1 DDIT4 DELE1 DEPDC1 DEPP1 DGAT2 DHRS3 DHRS9 DIPK2A DIPK2B DLC1 DLGAP5 DMTN DNAAF19 DNAH5 DNAJA4 DNMT3B DOCK11 DOP1B DPH7 DSEL DTX4 DUSP22 DUSP3 DUSP5 DYNLT5 E2F1 EDA2R EDIL3 EDN1 EEIG2 EFNA1 EFNB1 EGLN3 EGR1 EHD3 ELFN1 EMCN ENC1 ENTREP1 EPB41L2 EPHX4 EPN3 EPOR ERBB2 ERCC6 ESM1 ESPN ESX1 ETS2 ETV4 ETV6 EVA1A EXOSC2 EXTL3 F2RL1 FABP5 FADS2 FAM111B FAM162A FAM171A2 FAM89A FANCE FARP1 FAS FAXDC2 FBLIM1 FBLN5 FBXO32 FERMT2 FHL1 FIS1 FKBP11 FLCN FLT1 FLVCR2 FLYWCH1 FOSL1 FOXA1 FOXC1 FOXC2 FOXO3 FOXS1 FSTL3 FUT1 FZD8 GAB3 GABBR2 GABPB2 GADD45B GAREM2 GAS2L3 GBP4 GCNT1 GCSH GDF15 GDF3 GDF5 GDF6 GGH GIMAP8 GJA1 GJA5 GLCE GLIS3 GPR137B GPR4 GPRC5B GPT2 GREB1L GRINA GRK5 GTF2A2 GTSE1 H1-1 H1-3 H1-5 H2AC11 H2AC14 H2AC16 H2AC17 H2AC4 H2BC12 H2BC13 H2BC14 H2BC18 H3C8 H4C13 HDAC9 HECW2 HES1 HES7 HEY2 HID1 HIVEP1 HIVEP2 HLA-A HMGB2 HMGN3 HMOX1 HOMER3 HOXB8 HRH1 HS3ST1 HSPA12B HSPA5 HTR1D IER3 IFI27 IFIT2 IFIT5 IGF2BP2 IGFBP5 IL27RA IL33R INA ING3 INHBA INKA2 INS INSYN2B IP6K2 IQCJ IQCK IRAK2 IRF1 IRF2BPL IRF6 IRS2 ITGA4 ITGB8 ITPKB JCAD JUND JUP KANK1 KBTBD2 KCNAB1 KCNMB1 KCTD13 KDM7A KDR KHDRBS3 KIF15 KIF20B KIF23 KIF26A KIF4A KITLG KLF10 KLF2 KLF4 KRT19 KSR1 LGALS9 LGR4 LIMS1 LIPG LMF2 LMNB1 LMO4 LNX2 LONRF3 LOX LPXN LRATD2 LRCH2 LRRC32 LRRC37B LSM5 LSM6 LSS LURAP1L LUZP1 LYN LYPD1 LYPD6 LZTS2 MAD2L1 MAF MAFK MAMDC2 MAN1A1 MANBA MAOA MAP3K11 MARVELD1 MBLAC2 MBNL2 MCM8 MDK MEF2A MEGF9 MELK MERTK MFAP2 MGARP MGP MICAL3 MIEF2 MKI67 MMP15 MN1 MOSPD1 MPHOSPH10 MPP7 MRAS MRPL23 MRPL34 MRPL45 MSRB1 MT1X MTURN MVB12B MYBL2 MYC MYLK2 MYPN N4BP3 NAA30 NAGS NAV2 NCAPG2 NCR3LG1 NDRG1 NDRG4 NDST1 NEDD4L NEDD9 NEFH NEK7 NES NFIX NFKBIA NFKBID NFKBIZ NHSL1 NHSL3 NIBAN1 NID2 NINJ1 NIPA1 NOCT NOL4L NOSIP NR1I3 NR2F6 NR3C1 NRARP NRCAM NRXN3 NT5E NUDT11 NUF2 NUP58 NUSAP1 OAS1 OGFRL1 OPTN ORAI1 ORAI3 ORC6 OSBPL3 OSBPL7 PACSIN3 PAK1 PAK1IP1 PALD1 PALLD PBX1 PCBP4 PCDH12 PCDH17 PCDH9 PCDHB5 PDE2A PDE4B PDGFA PDGFB PDK4 PDLIM1 PELI1 PER2 PFKFB3 PGF PGPEP1 PHKA1 PHLDA1 PHLPP2 PI16 PIAS4 PIK3R2 PIM3 PIP4P2 PITPNM1 PLA2G4C PLAU PLCB1 PLCD3 PLEKHF1 PLEKHG1 PLEKHG3 PLEKHM1 PLIN2 PLK1 PLK2 PLK3 PLK4 PLOD2 PLVAP PMEPA1 PNO1 PNPT1 POLQ PPCDC PPP1R13L PPP1R16B PPP1R3B PRAG1 PREX2 PRICKLE2 PRKAB1 PRMT7 PROX1 PRPF38A PRR15 PRR16 PRR5L PRTG PTGS1 PTGS2 PTK7 PTPRE PTPRJ PTTG1 PUM3 PWWP2B PYGL RAB11FIP1 RAB3B RAD51AP1 RAI2 RAPGEF5 RARG RASSF2 RBM28 RBMS1 RCBTB1 REEP4 RELB RELT RESF1 RETSAT RFNG RFX2 RGS3 RHBDF2 RHOB RHOBTB3 RHPN2 RND1 RNF144A RNF19A ROBO4 RP1L1 RRM2 RTKN RUNX1 SAMD10 SAMHD1 SAMSN1 SC5D SEMA4B SENP7 SERINC2 SERPINE2 SFRP1 SFXN3 SGK1 SGO2 SH3BP5 SH3PXD2A SH3RF1 SHISA2 SHISA3 SIK1 SIM2 SIPA1 SIX1 SIX4 SKIL SLC10A7 SLC12A2 SLC16A9 SLC17A5 SLC25A32 SLC26A11 SLC2A13 SLC2A6 SLC37A1 SLC38A1 SLC39A6 SLC46A1 SLC4A11 SLC66A1 SLC6A15 SLC7A2 SLC7A5 SLFN5 SMAD6 SMAD7 SMC2 SMIM10 SMOC1 SMPDL3A SMURF2 SNAI1 SNAPC1 SNAPC2 SNCAIP SNX30 SOCS7 SORT1 SOX4 SPAG5 SPATA13 SPATA31H1 SPDL1 SPECC1 SPIN2B SPOCD1 SPOCK1 SPSB1 SPTA1 SQSTM1 SRF SRGAP1 SRRM1 ST3GAL5 STC1 STC2 STK17A STK38L STMN3 STX11 SULF1 SULF2 SULT1B1 SYNE1 SYNGAP1 SYT9 TACC1 TACC3 TAP1 TBC1D10A TCP11L2 TEAD4 TEDC1 TEX10 TFPI2 TGFA TGFBI TGFBR3 TGIF1 THBD THSD1 TIE1 TIPARP TIRAP TMEM121B TMEM200C TMEM222 TMEM35A TMEM37 TMEM63B TNFAIP2 TNFRSF10C TNFRSF12A TNFSF10 TNFSF15 TNIK TNIP1 TOB1 TOX2 TP53I3 TPRKB TRAF5 TRAF6 TRAPPC6B TRIB3 TRIM16 TRIM2 TRIM24 TRIM3 TRIM35 TRIM56 TRMT10C TRNP1 TSC22D2 TSHZ3 TSKU TSPAN12 TTBK2 TTC9 TUBA1A TUBB3 TXNIP TYSND1 UAP1L1 UBE2S UCK2 UHRF1 UNC5B USP27X USP48 USP54 UST VASH1 VAT1 VAT1L VWA1 WARS1 WDR43 WDR81 WEE1 WFS1 WNK4 YIPF5 YPEL2 YPEL3 ZBTB22 ZBTB5 ZFHX4 ZFP36L2 ZNF175 ZNF205 ZNF675 ZNF697 ZNF75D ZNF764 ZNF790 ZNF792 ZNF92 ZSWIM6

Column: 41598_2019_53490_MOESM2_ESM.xlsx-Sheet1-Unnamed_12; 41598_2019_53490_MOESM16_ESM.xlsx-Sheet2-Unnamed_12; 41598_2019_53490_MOESM11_ESM.xlsx-90m_C_vIns_SB_InsSB-Unnamed_9; 41598_2019_53490_MOESM9_ESM.xlsx-Sheet2-Unnamed_12
Caption: min or 6 h in the absence or presence of the TβRI kinase inhibitor SB43**1**  Dataset 1
Genes (180): ABHD6 ABL2 ADAMTS1 ADRB2 AGFG2 ALDH6A1 AMT ANGPTL4 ANKRD1 ANKRD50 ARHGEF3 ARL17B BATF2 BCL6 BCOR BEND6 BHLHE40 BPGM BUD13 CABLES1 CCDC125 CCDC178 CCL2 CCN2 CDC42EP1 CEBPD CHST11 CITED2 CRAMP1 CRY1 CXCL1 DDIT4 DEPP1 DLC1 DUSP4 DUSP5 ECHDC3 EDN1 EDNRB EEIG2 EFNA1 EGLN3 ENTREP3 ESM1 ETS2 EVA1A F2RL1 F2RL3 FAM131B FBXO32 FOSL1 FOXC2 FZD1 GADD45A GADD45B GCNT1 GCSH GDF6 GIN1 GJA5 GPR37 GPR4 GSTM4 H3C6 HECW2 HES1 HEY2 HIVEP1 HIVEP2 HLA-C HOXD4 HRH1 HS3ST1 IFIT2 IFIT3 IFT56 IL4R INSIG1 IP6K2 IQCJ IRS2 JUNB KDM7A KLF10 KLF2 KLHL29 LNX2 LRATD2 LRRC4B MAF MAMDC4 MAP1S MEF2D MERTK MSRB1 NEDD9 NOCT NOL4L NR1I3 NR3C1 NRARP PDGFA PDGFB PDK4 PELI1 PFKFB4 PHLDA1 PIK3R2 PIM3 PLK3 PMEPA1 PNP PPP1R3B PRR15 PSRC1 PTGS2 PTHLH PTPRE PTPRH PUS1 PXDC1 RAB11FIP1 RBMS1 REEP4 RGCC RGS3 RHOB RHPN2 RIN1 RMDN2 RND1 RUNX1 SAMSN1 SEC31B SGK1 SH3RF1 SHPK SIK1 SKIL SMAD6 SMAD7 SMURF2 SNAI1 SNAI2 SOX4 SPATA13 SPRY4 SPSB1 ST3GAL5 STC1 STK38L SYNPO2 TCIM TET1 THBD TNFRSF12A TNFSF10 TNFSF15 TPPP TRAF1 TRIM47 TRMT10C TSC22D2 TSPEAR TTC5 TXNIP UST VASH2 WDR43 ZBTB5 ZDHHC23 ZFP69B ZNF311 ZNF34 ZNF658 ZNF674 ZNF697 ZNF92 ZSWIM4 ZSWIM6

Column: 41598_2019_53490_MOESM12_ESM.xlsx-Sheet1-Supplemental_Table_11_List_of_the_89_and_370_genes_and_their_expression_levels_presented_in_the_log2_values; 41598_2019_53490_MOESM11_ESM.xlsx-90m_C_vIns_SB_InsSB-Unnamed_10; 41598_2019_53490_MOESM11_ESM.xlsx-LAPs_90mvs6h-90m_89genes-_all_laps_againts_ct_vs_insinssb
Caption: genes identified after 90 min or 6 hours insulin treatment (Fig. 4A–D, Supplemental Table **11**)  Dataset 11
Genes (89): ABL2 ADAMTS1 ANGPTL4 ANKRD1 ANKRD50 ARHGEF3 BCL6 BHLHE40 BPGM CABLES1 CCL2 CCN2 CITED2 DDIT4 DEPP1 DLC1 DUSP5 EDN1 EEIG2 ESM1 ETS2 F2RL1 FBXO32 FOSL1 FOXC2 GADD45B GCNT1 GDF6 GJA5 GPR4 HECW2 HES1 HIVEP1 HIVEP2 HRH1 IFIT2 IRS2 KLF10 KLF2 LNX2 LRATD2 MAF MERTK NEDD9 NOCT NOL4L NR3C1 NRARP PDGFA PDK4 PELI1 PHLDA1 PLK3 PMEPA1 PPP1R3B PRR15 PTGS2 PTPRE RAB11FIP1 RBMS1 RGS3 RHOB RND1 RUNX1 SAMSN1 SGK1 SIK1 SKIL SMAD6 SMAD7 SMURF2 SNAI1 SNAI2 SOX4 SPATA13 SPSB1 ST3GAL5 STC1 STK38L TCIM THBD TNFSF10 TNFSF15 TRMT10C TXNIP WDR43 ZNF697 ZNF92 ZSWIM6

Column: 41598_2019_53490_MOESM12_ESM.xlsx-Sheet1-Unnamed_5; 41598_2019_53490_MOESM11_ESM.xlsx-90m_C_vIns_SB_InsSB-Unnamed_22; 41598_2019_53490_MOESM11_ESM.xlsx-6h_C_vIns_SB_InsSB-370_common_elements_in_ALL_6hlap_and_6h_Ins_v_InsSB; 41598_2019_53490_MOESM11_ESM.xlsx-LAPs_90mvs6h-6h_370_genes-_all_laps_againts_ct_vs_insinssb
Caption: genes identified after 90 min or 6 hours insulin treatment (Fig. 4A–D, Supplemental Table **11**)  Dataset 11
Genes (368): ABCA3 ABCB6 ABHD17C ABL1 ABL2 ACSL4 ADAMTS1 ADAMTS9 ADGRL2 AGFG2 ALDH1A1 ALPK3 ANGPTL4 ANKRD33B ANKRD50 ANKS1A APOL1 APOL6 ARAP3 ARF4 ARHGAP23 ARIH2 ARL5A ATOSB ATP13A2 ATP13A3 BCL2L13 BCL9 BHLHE40 BIRC2 BMP2 BMPR2 BPGM BTBD19 C1QTNF5 C1orf115 CABLES1 CARMIL1 CBFB CBLB CCDC88C CCN2 CCND1 CD47 CDC25B CDC42EP1 CDC42EP2 CDK14 CERK CHRNA1 CHST11 CITED2 CLDN5 CNKSR3 COL1A2 COLEC12 CPNE5 CPNE8 CSF1 CTC1 CTNNB1 CUTA CXADR CXCL1 CXCL2 CXCL8 DAB2IP DDIT4 DENND11 DENND4C DHRS3 DIO2 DIPK2A DLC1 DOCK8 DSE DTX4 DUSP23 DUSP4 DUSP5 E2F4 EDN1 EEF2K EEIG1 EEIG2 EFNA1 ENC1 ENDOD1 ENG ENO2 EPN3 ERF ESM1 ESPN ETS2 EVA1C EZR F2R F2RL1 FAAP100 FABP5 FAM107A FAM117B FAR2 FAT1 FBLIM1 FBLN5 FBXO32 FGF2 FHL3 FLOT2 FMNL3 FN3K FNDC3B FOXS1 FRY FSTL3 FZD8 GADD45B GALNT15 GCNT1 GDF6 GJA1 GJA4 GLRX GPR4 GPRC5B HDGFL3 HELZ2 HES1 HES2 HHIP HIVEP1 HIVEP2 HOXB8 HRH1 HSPA12B HYAL2 HYCC1 IFIT3 IGFBP5 INPP1 IRF1 IRF6 IRS2 ITGA5 ITGA6 ITGAV ITSN2 JAG1 JAG2 KAT2B KCNJ2 KCTD12 KDM7A KHDRBS3 KHNYN KLF2 KLHL24 KRT7 KRT80 LDB1 LDLR LDLRAP1 LFNG LGR4 LIMS1 LIPG LMCD1 LPCAT2 LPCAT4 LRATD2 LRRC8A LRRC8B LYL1 LYPD1 LYVE1 MAF MAFB MAFK MAMDC2 MAP1S MAP3K5 MAST4 MCTP1 MDFI MECOM MEIS2 MEPCE MERTK MEX3A MEX3C MEX3D MGAT4A MGP MINDY2 MIPOL1 MLKL MPZL2 MT2A MTHFD1L MTSS2 MYO10 MYRIP NAGS NCOR2 NCR3LG1 NDRG1 NEDD9 NFATC4 NHSL1 NOL4L NR1I3 NR3C1 NRARP NREP NRIP1 NRK NRROS NTSR1 NYNRIN OAS1 OSBPL3 OSGIN2 OSMR PARD6A PCDH1 PCYT2 PDGFA PDGFB PDGFC PDK4 PDLIM7 PELI1 PEMT PGM2L1 PHLDA1 PHLDB1 PLAGL1 PLEKHF1 PLEKHG1 PLK3 PLXNA2 PLXNA4 PMEPA1 PMP22 POU2F2 PPL PPM1H PPP1R13L PPP1R3B PPP2R5B PRICKLE4 PRKAR2B PRUNE2 PRXL2C PTGER4 PTGS2 PTPRE PTPRH PTPRK RAB11FIP1 RAI14 RAPGEF5 RCC2 RFK RFX2 RGCC RGS3 RGS4 RHOB RHOBTB1 RIN1 RND1 RNF121 RNF144B RNF44 ROR1 RSPO3 RTKN RUNX1 SAMHD1 SAMSN1 SCN5A SCN9A SERPINB2 SH3BP4 SH3BP5 SH3GL1 SIK1 SIRPB2 SIX4 SKIL SLC16A5 SLC17A5 SLC1A1 SLC29A1 SLC2A12 SLC46A1 SLC4A7 SLC7A2 SMAD6 SMAD7 SMURF2 SNAI1 SNAI2 SOBP SOX4 SPATA13 SPDL1 SPHK1 SPSB1 SRPX2 ST3GAL5 ST6GAL1 STC1 STEAP1B STK38L STX11 STX4 STXBP1 SYNE3 SYT9 TACC2 TACSTD2 TBC1D16 TCIM TEAD2 TEAD4 TES TGFB1 TGFB2 TGFBR3 THBD TIPE3 TMOD2 TNFSF10 TNFSF15 TOB1 TOR3A TPD52 TPM1 TPPP TRIM25 TSPAN6 TUBB2A TULP4 UCK2 UCP2 VCAN VWCE WFS1 WSCD1 WWTR1 YIPF5 ZBED4 ZCCHC2 ZFHX3 ZNF146 ZNF175 ZNF260 ZNF48 ZNF618 ZNF697 ZNF704 ZNF792 ZNF827 ZSCAN2

Column: 41598_2019_53490_MOESM3_ESM.xlsx-Sheet1-Supplemental_Table_2_List_of_genes_that_are_differentially_expressed_after_6_h_treatment; 41598_2019_53490_MOESM16_ESM.xlsx-Sheet3-Unnamed_0; 41598_2019_53490_MOESM11_ESM.xlsx-90m_C_vIns_SB_InsSB-Unnamed_12; 41598_2019_53490_MOESM11_ESM.xlsx-6h_C_vIns_SB_InsSB-6h_C_v_Ins_545
Caption: min or 6 h in the absence or presence of the TβRI kinase inhibitor SB43154**2**  Dataset 2
Genes (527): ABCA1 ABCA9 ABCC9 ABCG1 ABI3 ABI3BP ABTB2 ACE ACSF2 ACTA2 ADA ADAM19 ADAMTS1 ADGRA2 ADGRF5 ADPRM ADRB2 AFAP1L1 AFF3 AIG1 ALDH1A3 ANKRD13B ANLN ANTXR1 APBA1 APLN APOBEC3A APOL3 AQP1 ARHGAP11A ARHGAP24 ARHGAP32 ARHGAP42 ARHGEF3 ARHGEF6 ARL4C ARRB1 ART4 ASF1B ASPM ASS1 ASXL3 ATAD2 ATP13A3 ATP8B3 AURKA AVPI1 BCL6B BIRC5 BMERB1 BMP2 BRCA2 BUB1 C16orf46 C1R C8orf48 CA5B CABYR CACNG6 CAMK4 CAMKK1 CAPG CASK CASP7 CCBE1 CCDC190 CCDC85B CCL14 CCNA1 CCNB1 CCNB2 CCND2 CCRL2 CCSAP CD109 CD2BP2 CD34 CD40 CDC20 CDC45 CDCA4 CDH11 CDH13 CDH6 CDKN1C CDKN3 CEACAM1 CENPE CENPF CENPL CENPU CENPW CEP55 CERKL CES2 CHN1 CHN2 CHRNA1 CHST1 CHST2 CIC CIT CKAP2L CKS2 CLCN7 CLEC1A CLSPN CMBL CMKLR1 COL12A1 COL3A1 COLEC12 COLGALT1 CORO2A CPNE8 CRACD CRTAC1 CRY2 CSF1 CSPG5 CTSB CTSF CXCR4 CXXC5 CYB5D2 CYBA CYP27C1 CYYR1 DBNDD2 DCHS1 DELE1 DIO2 DIPK2B DLGAP5 DMTN DNMT3B DTNA DUSP16 DUSP3 E2F8 EBF4 EFNA1 EFNA3 EFNB1 EGR1 ELFN1 ENTREP1 EPN3 EPS8 EPS8L2 ERRFI1 ESPN ETFA ETS1 F2RL1 F2RL3 FABP5 FADS2 FAM111B FAM89A FASN FAT1 FBXO42 FGF2 FGF5 FGFR1 FHL1 FLT4 FMNL3 FOSL1 GAB3 GAS2L3 GDPD5 GGH GIMAP8 GJA4 GLIS3 GOLGA8A GPATCH4 GPHRA GPRC5A GPRC5B GREB1L GRK5 GRN GRPEL2 GSTM4 GTSE1 H1-5 H2AC13 H2AC14 H2AC16 H2AC17 H2AC4 H2BC11 H2BC12 H2BC14 H2BC15 H2BC17 H2BC18 H2BC21 H3C4 H3C8 HAUS5 HCN2 HDAC5 HDAC9 HID1 HIF3A HLA-A HLX HMGA2 HMGB2 HMMR HOMER3 HOOK2 HSPA12B HSPA1A IFI27 IFITM1 INIP INS IQCE IQCK IQGAP3 IRAK3 IRS1 ISOC2 ITGA4 ITPKB ITPR3 JCAD JUNB JUP KANK3 KATNB1 KHDRBS3 KIF11 KIF14 KIF15 KIF20B KIF23 KIF2C KIF4A KIT KITLG KLF4 KLF9 KLHL3 KNL1 KNTC1 KRT7 LAP3 LAPTM5 LETMD1 LGALS9 LMNB1 LPXN LRP3 LSS LYAR LYPD6 MAD2L1BP MAP3K14 MAP3K6 MCCC2 MCM2 MCM4 MCM5 MDFIC MDK MED8 MELK MERTK MEST MFAP2 MGLL MGP MICAL3 MINDY1 MKI67 MMP15 MN1 MOSPD1 MPP7 MRAS MRM1 MT1X MTFR1L MTG2 MVB12B MYBL2 MYO18A MYOZ2 N4BP3 NALF1 NAMPT NARS2 NAV2 NCAPG2 NCOA7 NDC80 NDRG1 NDRG4 NEBL NECAP1 NEDD4L NEDD9 NEFH NEGR1 NES NEXN NFIA NFKBIE NHSL3 NIBAN1 NID2 NOG NOSIP NOX4 NPR1 NR2F6 NT5E NUDT16 NUF2 NUP54 NUSAP1 NUTM2D OAF OGFRL1 OLFML3 PAFAH1B3 PAK6 PALD1 PAN2 PARM1 PBK PBX1 PCDH12 PCK2 PCLAF PDE2A PDGFB PER3 PGF PGPEP1 PHLDA1 PHLDB2 PI16 PLA2G4C PLAC8 PLAU PLBD2 PLCB1 PLCB4 PLCD3 PLEKHG1 PLEKHM1 PLK1 PLVAP PLXNA4 POLA1 POLA2 POLM PPIG PPP1R16B PRAG1 PRC1 PREX1 PRKAR2B PRR15 PRRG1 PRTG PTGER4 PTPRE PTPRM PTX3 QPCT RAB11FIP1 RAB36 RAB3B RAI2 RAMP2 RASA2 RASIP1 RASSF7 RELB RGCC RGS4 RHBDF2 RHOBTB3 RNF19A ROBO4 RPS6KA5 RRM2 S1PR3 SAMD15 SAPCD2 SATB1 SAXO4 SCARB1 SCUBE1 SEMA3A SEMA3C SEMA3G SERINC2 SERPINE2 SFRP1 SH2B2 SHISA3 SHROOM1 SIM2 SIPA1 SIRPB2 SLC12A2 SLC16A5 SLC16A9 SLC1A1 SLC2A13 SLC2A6 SLC37A1 SLC38A1 SLC39A4 SLC39A6 SLC41A2 SLC46A1 SLC6A15 SMC4 SNAI2 SNCA SNCAIP SNRPA1 SNRPB SNX29 SORL1 SOX17 SOX18 SPAG5 SPC25 SPECC1 SPOCD1 SPRED1 SPTA1 STEEP1 STIL STK10 STK32B STMN3 SULF1 SULF2 SULT1B1 SULT1E1 SYNE1 SYNE3 TACC3 TBC1D24 TCIM TCP11L2 TEX10 TEX30 TFPI2 TGFA TIE1 TIRAP TMEM132A TMEM186 TMEM200C TMEM234 TMT1A TMTC1 TNFAIP2 TNFRSF1B TNFRSF21 TNFSF10 TOP2A TP53I3 TPX2 TRADD TRANK1 TRDMT1 TRIM16 TRIM2 TRIM47 TRNP1 TSEN54 TSPAN12 TTC8 TTC9 TTK TXLNB UACA UAP1 UAP1L1 UGP2 UHRF1 USP54 VAMP8 VASH1 VAT1 VAT1L VMAC VSIR VSTM2L WARS1 WDR19 WNK4 XPR1 ZBTB9 ZFHX4 ZFPL1 ZIK1 ZNF132 ZNF133 ZNF205 ZNF23 ZNF300 ZNF32 ZNF335 ZNF395 ZNF441 ZNF567 ZNF578 ZNF593 ZNF668 ZNF699 ZNF736 ZSWIM4
